Source: Rummagene, which extracts columns of genes from supplementary tables. Genes are given as human symbols even where the study used another organism, and not in the table's order.

Genes (5): GDF3, IGF1, IL10, IL6, SPP1
Column: v1.xml-Table_1-Molecule

Paper: PMC7855614
